Paper: PMC10331770
Gene lists read by software from the paper's tables and supplementary files (Rummagene). Names were converted to human gene symbols, whatever the organism studied; row order is not kept.

Column: jgo-14-03-1462.pdf-6-RRM2
Genes (16): CD44, TNFSF4, TNFRSF8, CD80, CD70, CD160, CD48, TNFSF14, TNFSF9, HHLA2, CD86, TNFSF18, HAVCR2, IDO1, CD276, CD40LG

Column: jgo-14-03-1462.pdf-6-TNFSF18
Genes (13): TMIGD2, CD200R1, TNFRSF14, TNFSF14, CD28, LGALS9, ICOSLG, TNFSF15, ICOS, CTLA4, IDO1, HAVCR2, CD27
